Paper: PMC4509568
Gene lists read by software from the paper's tables and supplementary files (Rummagene). Names were converted to human gene symbols, whatever the organism studied; row order is not kept.

Column: v1.xml-Table_2-IMP
Genes (6): CCL19 CCL20 CCL27 CXCL5 DEFB1 IFNL2
